Paper: PMC7554596
Source: Rummagene, which extracts columns of genes from supplementary tables. Genes are given as human symbols even where the study used another organism, and not in the table's order.

Column: fgene-11-584392.nxml--List_of_genes
Caption: Many miRNAs were predicted for the list of 11 genes as depicted in **Table 2**  List of miRNAs predicted by miRBase, miRNet, or TargetScanHuman for the 11 significant genesTLR7TLR9IRF1IL-6CEBPDTRAF2RHOATP53CEBPBSRCNANS
Genes (16): CD47, RIPK2, IRF1, TRAF2, ITGB5, IL6, LCP1, SRC, ABCA1, RELA, RHOA, TLR9, TLR7, CEBPD, SRF, TP53

Column: fgene-11-584392.nxml--Supported_by_other_literatures
Genes (10): TLR9, IRF1, SRC, CEBPD, TLR7, TRAF2, TP53, RHOA, IL6, CEBPB

Column: fgene-11-584392.nxml--Final_gene_list; fgene-11-584392.nxml--Target_gene
Genes (11): NANS, IRF1, CEBPD, CEBPB, TRAF2, TLR9, RHOA, TLR7, TP53, SRC, IL6
